Paper: PMC13646262
Gene lists read by software from the paper's tables and supplementary files (Rummagene). Names were converted to human gene symbols, whatever the organism studied; row order is not kept.

Column: 41467_2026_78312_MOESM1_ESM.pdf-0-Antigen
Genes (8): NCAM1, CD8A, CD86, TNFRSF9, CD28, FAS, CD80, CD4

Column: 41467_2026_78312_MOESM1_ESM.pdf-1-CD3
Genes (13): TNFRSF14, CD40, CD7, CTLA4, NCAM1, CD4, CD27, CD160, CD19, CD28, TNFRSF4, CD69, TIGIT

Column: 41467_2026_78312_MOESM1_ESM.pdf-2-TIM3
Genes (7): CD274, TNFRSF4, NECTIN2, TIGIT, IL7R, PTPRC, TNFRSF18

Column: 41467_2026_78312_MOESM1_ESM.pdf-3-CD70
Genes (16): CD27, IL7R, TNFRSF18, NT5E, CD86, NECTIN2, ICOS, ENTPD1, CD40, TNFRSF14, CD160, B3GAT1, BTLA, TIGIT, CD28, TNFRSF4

Column: 41467_2026_78312_MOESM4_ESM.xlsx-Figure_1B-Unnamed_1
Genes (17): TNFRSF18, CD70, CD160, TNFRSF4, TNFRSF14, ENTPD1, CD86, CD40, IL7R, CD28, B3GAT1, CD27, BTLA, NECTIN2, NT5E, ICOS, TIGIT
